Paper: PMC11359039
Source: Rummagene, which extracts columns of genes from supplementary tables. Genes are given as human symbols even where the study used another organism, and not in the table's order.

Column: pharmaceuticals-17-01063.nxml-Table_1-Target_Name
Genes (7): PTGS2, EGFR, GSK3B, ESR1, BCL2, SRC, AR

Column: pharmaceuticals-17-01063.nxml-Table_2-Target
Genes (6): ESR1, SRC, EGFR, AR, PTGS2, GSK3B
